Gene lists read by software from the paper's tables and supplementary files (Rummagene). Names were converted to human gene symbols, whatever the organism studied; row order is not kept.

Genes (9): C3AR1, CSF3, IL2RA, LTBR, NOS2, SOCS2, STAT5B, TGFB2, TLR7
Column: 12864_2019_6150_MOESM3_ESM.docx-0-Gene
Caption: A total of 18 different SNPs in CCR**3**  Additional file 3: Table S2. Signatures of selection identified between resistant (Katahdin or St. Croix) and susceptible (Dorper) sheep breeds using Bayesian Fst. Breeds compared (comparison), gene name, gene region, SNP name (chromosome and position), SNP, mutation type (synonymous or missense), and Fst value for the SNPs under selection

Genes (16): C3AR1, CCR3, CD86, CSF3, EPS15, IL2RA, IL2RB, LAMC1, NOS2, SOCS2, STAT2, STAT5B, TGFB2, TLR10, TLR4, TLR7
Column: 12864_2019_6150_MOESM2_ESM.docx-0-Gene
Caption: A total of 18 different SNPs in CCR3, CD86, EPS15, TLR4, IL**2**  Additional file 2: Table S1. Signatures of selection identified between resistant (Katahdin or St. Croix) and susceptible (Dorper) sheep breeds using frequentist Fst. Breeds compared (comparison), gene name, gene region, SNP name (chromosome and position), SNP, mutation type (synonymous or missense), and Fst value for the SNPs under selection

Genes (9): CD1D, CD86, IL12A, IL13RA1, IL33, ITGA9, NOS2, TGFB2, TLR4
Column: 12864_2019_6150_MOESM4_ESM.docx-0-Gene
Caption: 19 and 22 contained 13 SNPs under selection using the frequentist Fst (Additional file **4**)  Additional file 4: Table S3. Signatures of selection identified between resistant (Kiko or Spanish) and susceptible (Boer) goat breeds using frequentist Fst. Breeds compared (comparison), gene name, gene region, SNP name (chromosome and position), SNP, mutation type (synonymous or missense), and Fst value for the SNPs under selection

Genes (8): CD1D, CD86, IL12A, IL13RA1, IL33, ITGA9, TGFB2, TLR4
Column: 12864_2019_6150_MOESM5_ESM.docx-0-Gene
Caption: SNPs harboring IL12A, TLR4, IL33, TGFB2, ITGA9, CD86, CD1D, and IL13RA1 genes (Additional file **5**)  Additional file 5: Table S4. Signatures of selection identified between resistant (Kiko or Spanish) and susceptible (Boer) goat breeds using Bayesian Fst. Breeds compared (comparison), gene name, gene region, SNP name (chromosome and position), SNP, mutation type (synonymous or missense), and Fst value for the SNPs under selection

Genes (87): C5, CCL11, CCL24, CCL26, CCR3, CCR8, CD164, CD22, CD53, CD6, CD86, CDH2, CHIA, CSF2, CSF3, CTSF, CXCL1, CXCL10, CXCL14, DUOX1, EPS15, FCAR, FCGBP, FSTL5, GLG1, GPX5, GPX8, IFNG, IGF1, IGIP, IKBKB, IL10, IL12A, IL12B, IL12RB1, IL12RB2, IL13, IL13RA1, IL13RA2, IL16, IL17A, IL1B, IL2, IL20RA, IL25, IL2RA, IL2RB, IL2RG, IL3, IL33, IL4, IL4R, IL5, IL5RA, IL6, IL7, IL7R, IL9, ITGA4, ITGA9, LAMC1, LGALS7, LGALS9, LRP8, MUC15, NCF1, NFIL3, NSUN2, SOCS2, SOD1, STAT2, STAT3, STAT4, STAT5B, STAT6, TFF2, TGFB2, TGFB3, TLR10, TLR2, TLR3, TLR4, TLR7, TLR8, TNF, TNFRSF4, UBE2N
Column: 12864_2019_6150_MOESM6_ESM.xlsx-100_genes-Gene_ID
Caption: was selected for targeted sequencing based on results from previous studies in sheep [55, 72–7**6**]  Additional file 6: Table S5. Gene table

Genes (6): CSF3, IL2RA, NOS2, SOCS2, STAT5B, TGFB2
Column: 12864_2019_Article_6150.nxml--Comparison
Caption: under selection in goats using both frequentist and Bayesian approaches is presented in Table **2**  Signatures of selection identified between resistant (Kiko or Spanish) and susceptible (Boer) goat breeds. Breeds compared (comparison), gene name, gene region, SNP name (chromosome and position), SNP, mutation type (synonymous or missense), and Fst value for the SNPs under selectionIL12AExon 33’UTRCD86CD1DTLR4Exon 4

Paper: PMC6792194
